Paper: PMC9793555
Gene lists read by software from the paper's tables and supplementary files (Rummagene). Names were converted to human gene symbols, whatever the organism studied; row order is not kept.

Column: 12974_2022_2678_MOESM3_ESM.docx-0-Gene
Caption: top 50 downregulated and upregulated genes promoted by NDRG2 silencing is presented in Fig. **3**  Additional file 3: Table S2. Hub genes identified by Cytoscape and their corresponding functions
Genes (8): B2M, C3, CD44, CXCL10, IRF7, PSMB8, SPP1, STAT1
